Paper: PMC8449129
Source: Rummagene, which extracts columns of genes from supplementary tables. Genes are given as human symbols even where the study used another organism, and not in the table's order.

Column: main.nxml--Kinase
Caption: **Table 1**  Summary of individual NanoBRET(TM) Kinase assay components and expected assay outcomes using control inhibitors CC1 or crizotinibLRRK2MAPK6IRAK3TEKTNK1GAKMAPK4AAK1AURKAAURKCAURKBNUAK1LATS2RPS6KA3SNF1LK2MYLK2AXLFGFR3FLT3IGF1RINSRLIMK2TECTIE1CLK1SBK3NEK9NEK3NIM1KSTK36ULK2ULK3BRSK1MAP3K10MAP3K9MYLK3PHKG1STK33STK4TLK1FGFR1FGFR2MUSKNTRK1RETNTRK2TNK2LTKBRAF(V600E)IRAK4ITKJAK2 (V617F)MAP3K11PTK2PTK6PTK2BBMP2KNEK5STK16TBK1ULK1MAP4K2WEE1MYLK4MARK4PRKAA1PRKAA2RPS6KA1RPS6KA2RPS6KA4RPS6KA6SIK1CLK4MAPK8MAPK9IKBKELATS1PRKXCSNK2A2HIPK4STK10FGFR4MAP4K1MERTKMETRONTYRO3LCKLIMK1EPHA1EPHA4EPHA6EPHA7EPHB1EPHB4FYNABL2BMXBTKFERFESJAK3SRMSTXKCLK2DYRK1ADYRK1BERN1ERN2HIPK2HIPK3ICKCDK1CDK2CDK3CDK4CDK5CDK6CDK7CDK9CDK10CDK14CDK15CDK16CDK17CDK18CDKL2CDK20CDKL1CSNK2A1CDKL3CDKL5JNK3MAPK11MAPK14NLKNEK11NEK1NEK2NEK4PAK4MAP4K3STK11SLKDAPK2MAP3K2PLK2PLK3PLK4STK35STK17BTLK2BRSK2MARK2MELKCSNK1A1LCSNK1DCSNK1G2SIK3SNRKCAMK1CAMK2ACAMK2DCHEK2DCLK3MKNK2PHKG2MAP3K3RIOK2MAP4K5MAST3MAST4STK32BSTK3STK38STK38LPAK6AKT2PKMYT1PRKACAPRKACBPRKCESGK1WEE2RIPK1RIPK2TNNI3KMLTKMAP3K12MAP3K19MAP3K21MAP3K4
Genes (190): NUAK1, MYLK2, TLK2, TIE1, MET, CAMK2A, MAP3K12, SIK3, MAP3K10, MYLK4, LIMK1, RPS6KA1, NTRK1, SBK3, AXL, CDKL3, NIM1K, SRMS, STK17B, RIPK2, PTK6, CDK2, NEK9, MKNK2, RIPK1, MAPK10, MAP3K21, MAP3K3, MAP3K4, CDKL5, TEK, MAP3K2, RPS6KA3, BMX, MAST3, CSNK2A2, HIPK4, CDKL2, SLK, ERN1, STK4, NEK11, STK33, MAPK9, ABL2, TNNI3K, MAP3K19, RPS6KA2, CDK5, RPS6KA6, TLK1, PLK2, MUSK, PRKCE, CDK6, EPHB1, STK35, MAP4K1, WEE1, FGFR1, NEK2, MAP3K11, MAPK6, MAPK8, AKT2, CAMK1, EPHA4, PAK4, CSNK1D, CDK10, PTK2, BTK, NEK1, MAP4K2, RIOK2, BRSK1, NEK5, BMP2K, STK38L, STK32B, TNK2, INSR, TNK1, PRKX, GAK, LRRK2, ITK, SNRK, MAPK11, PRKACB, MARK4, CSNK2A1, DCLK3, PHKG2, STK3, MARK2, ERN2, CDK16, NEK4, STK36, AURKA, WEE2, AAK1, IKBKE, CDKL1, MAP3K9, PRKAA1, BRSK2, MAST4, STK11, MAP3K20, RPS6KA4, NTRK2, LCK, TBK1, CDK17, LIMK2, NLK, LATS1, ULK2, FYN, CSNK1A1L, MAP4K5, DYRK1B, FGFR3, EPHA7, AURKB, TXK, IGF1R, CLK1, CILK1, EPHA1, FES, PLK3, CDK9, DYRK1A, CDK1, CAMK2D, NEK3, PKMYT1, ULK3, ULK1, MAP4K3, CDK4, CDK14, SGK1, CDK7, JAK3, MAPK4, FGFR4, PLK4, CHEK2, MAPK14, EPHA6, CDK18, LATS2, MYLK3, PRKAA2, TYRO3, CLK4, TEC, CDK20, CDK3, SIK1, LTK, CSNK1G2, RET, PTK2B, IRAK4, MELK, SIK2, HIPK3, STK16, HIPK2, STK10, CDK15, PAK6, MST1R, FER, DAPK2, CLK2, PRKACA, MERTK, PHKG1, IRAK3, FLT3, AURKC, FGFR2, EPHB4, STK38
